Source: Rummagene, which extracts columns of genes from supplementary tables. Genes are given as human symbols even where the study used another organism, and not in the table's order.

Genes (6): CD19 CD22 CD33 ERBB2 TNFRSF17 TNFRSF8
Column: antibodies-12-00072.nxml--Antigen
Caption: FDA, 12 are commercially available after Blenrep® (London, UK)was withdrawn due to safety concerns (**Table 1**)  List of commercially available ADCs with FDA approvalFRαTissue factorCD19BCMATrop-2HER2Nectin-4CD79CD22CD30CD33

Paper: PMC10660735
